Source: Rummagene, which extracts columns of genes from supplementary tables. Genes are given as human symbols even where the study used another organism, and not in the table's order.

Genes (20): FN1, GNAI1, SERPINF2, WNT3, FGB, SERPINE1, VWF, YAP1, ADCY1, C1QA, F3, SERPINC1, LRP6, CCN2, C1QB, PLAT, ADCY6, C9, WNT7A, WNT1
Column: FBA2-6-298-s012.docx-0-Gene

Genes (17): CXCL6, TNFSF9, CD3D, XCL2, CD8A, H2AC8, CD3G, CCL4, IL2RB, CD8B, H2BC3, IL17RE, MPL, XCL1, CXCL8, IL1B, H3C13
Column: FBA2-6-298-s012.docx-1-Gene

Genes (12): CCL22, CCL3, CXCL8, CCL2, F2, CCL3L3, IL1A, CXCL1, CXCL10, CCL20, CXCL2, IL6
Column: FBA2-6-298-s012.docx-2-Gene

Genes (31): WDR59, IL2RG, HLA-DPB1, LAT, MAPK3, HLA-DOB, IL2RB, ITK, WDR24, LCK, CD28, ATP6V1C2, HLA-F, HLA-DPA1, IL2RA, CD3G, HLA-DRB1, HLA-DRA, SHC1, ZAP70, CD247, PLCG1, CD3D, HLA-DMB, CD4, HLA-DOA, AKT1, HLA-DMA, HLA-B, GRB2, CD3E
Column: FBA2-6-298-s012.docx-3-Gene

Genes (24): IL2RB, IL2RA, CD3G, LAT, WDR24, GRB2, HLA-F, HLA-DMB, HLA-DPB1, MAPK3, HLA-DOA, SHC1, HLA-DMA, HLA-DPA1, PLCG1, HLA-B, ATP6V1C2, AKT1, WDR59, ITK, CD3D, HLA-DOB, IL2RG, CD28
Column: FBA2-6-298-s012.docx-5-Gene

Genes (23): HLA-DMB, HLA-B, ATP6V1C2, WDR59, MAPK3, HLA-DPA1, AKT1, CD3D, IL2RG, IL2RB, HLA-DOA, PLCG1, HLA-DMA, WDR24, SHC1, HLA-F, CD28, HLA-DPB1, CD3G, HLA-DOB, GRB2, LAT, IL2RA
Column: FBA2-6-298-s012.docx-6-GeneID

Genes (1397): C1orf226, PLSCR4, MGLL, DCXR, ROMO1, PHYH, NIPAL1, CLEC4C, SLC26A11, PLIN4, MT1E, TMPRSS15, CD276, HES4, ZNF732, PLAC8, GPS2, RBPMS, MMP2, EDNRB, ROR1, SYT9, SLC30A10, CRYM, RSPH9, WFDC1, LIF, CFI, FFAR2, LARP6, CSPG4, PCDH17, SELENOM, SPATA16, MID1, DNAH11, BAAT, IRF2BPL, TANC1, PLIN5, ITPKC, ART4, CPM, PLG, F8, NHS, NDUFAF4, NR1I2, EMP2, SERPINC1, SGK2, ZFHX4, LAIR2, ANO1, CDH19, SLC16A9, STOX2, ESYT1, AZGP1, SLC12A3, CARD9, RPP25, STAC3, GOLGA7B, AADAC, IL6, SAPCD2, SLC22A3, COL6A3, SNAP91, PAWR, CCDC175, RASSF8, GUCY1A2, MAOA, AURKC, RSPO1, DMGDH, SH3BGRL2, TIMD4, RADIL, ANKRD30A, WNT16, GNAZ, SRPX2, IER5, DLGAP3, RYR2, BMAL2, PI3, MEP1A, C5orf24, TTC23, GPC5, CXADR, DMD, MKNK1, F11, CNTN3, HNF1A, AGBL4, UNC45B, PTPRR, MTHFD1L, LGSN, BANF1, VAT1, PLK3, VTN, RMND5A, TP53I3, AGTR1, GLYATL1, DNAJC5B, MMACHC, ALPK3, COL6A2, SPRY2, EBI3, RAPGEF3, DUSP8, AGXT2, THRB, EYA1, TPD52L1, CD22, MTARC2, ID4, SLC3A2, IGFBP4, MBL2, FAM180A, DDX60L, DYNLL1, ENKUR, RALYL, PRKCE, ADH1A, COLEC11, TMEM132C, TNFRSF9, ACSL6, MED18, PRKAA2, ARHGAP10, IDH1, ZNF462, FEZ1, NFIB, C5orf47, IFIT2, KIF26A, VCL, ADH6, ACSM5, EMILIN1, KLHL1, ALDH1L1, ORM1, PODXL, TGFBR3, GDPD5, CFAP299, ALDH7A1, HPX, CDKN2B, BMP2, KRT72, SERPIND1, SEPTIN10, HSPG2, CFAP43, IL4I1, JAM3, NRP2, SAMD4A, KLHL2, NEURL1B, UPP1, CALCRL, PLAT, CHMP5, ANGPTL1, AKAP19, DNPH1, OSGIN1, BOLA2B, HLA-DRB5, ZNF703, GATM, PCSK5, FMOD, ARMCX1, LYNX1, MYH14, PECAM1, ISOC2, MAP1B, PLA2R1, ACKR3, CXCL6, CSKMT, HCN1, INSL3, NR5A2, RASD1, TNFRSF13C, SPHK1, PALLD, DPEP2, PFDN6, PLGLB2, ADGRB3, AMOTL1, CSRNP3, NETO1, GABRA6, PARVA, RNASE1, SMIM10, TGM2, SERPINB1, SORBS1, POR, ACTA2, PHLDA2, ERBB4, BHLHE22, CCN2, ADRA2A, CACNA1E, NPY1R, TEX14, RBMS2, SPP2, NKAIN2, TARBP2, GADD45A, EFR3B, CADM3, SLC22A10, NOXA1, COXFA4L3, FAM174B, GTF2IRD1, PPBP, COL8A1, CIB2, SPINT1, MAP2K3, XRCC3, TEK, SIGLEC12, ZNF536, TTC6, MUC3A, ARHGAP28, UBE2L6, IGSF1, ADGRD1, PROB1, FGF7, KAT2B, STEAP1, RBM11, GGTLC2, TRABD2B, ZNF98, PSTPIP2, MMP14, SERPINA7, MSX1, CASP5, PLEKHG3, CDH4, TXNDC8, MYT1L, SOX7, ELN, SGMS2, GSDMC, SMAD6, CPLX4, SHC2, HSPB1, ISG20, PBX4, TAMALIN, GPRC5B, ANGPTL2, RIMS1, CISD3, PXDC1, GADD45GIP1, CLDN14, PTMS, WIPF3, TBX15, DRAP1, CDH12, HMGB3, PRTG, FGF10, TRIM22, EPHA2, AURKAIP1, MYCT1, GLIS1, CD19, IGFBP1, MAPK12, ID1, RNASEH2C, TF, CNTN1, KALRN, COL27A1, CNTNAP4, PGLYRP2, FPR2, GABRB1, FGFR1, CATSPERB, ATP2B1, ARL5B, PDE1A, CNBD1, CD1C, TMEM204, ZNF676, TAFA4, CIART, PTGR1, CDH23, SLC16A4, MT1G, TOX3, FHL2, DAPK2, MOCS1, GABBR2, GNAI1, HTRA4, GATA1, ZNF415, RBP7, GABRB2, PHLDB1, UQCR10, LRRTM4, VAMP5, RGL1, HOXA3, MAP2K6, POF1B, HS6ST2, GLYAT, MAGI2, LGALS9, EFNA1, CYP39A1, INAFM1, PLCE1, KIRREL3, CFAP210, BMP8A, CCDC80, FGFR3, UAP1L1, FMNL2, ONECUT2, ASPRV1, PDGFRA, FAM177B, CSTB, JAM2, ANKS1B, PKP1, SLC22A25, SLC19A3, IMPG1, GPR20, ADGRG5, CSMD2, DNAAF1, DOCK4, FRMD3, TLCD2, DNAH3, KLB, CD1E, RILPL2, GPC1, CCR2, DDR2, SCN7A, BCHE, APOO, PEG10, SMAD9, COL5A2, ADAMTS3, HOXA7, MAP2, ITIH1, SHISA8, COL16A1, PPP1R14B, DUSP13B, ANKS4B, ARRB1, RNF180, OTOA, MPO, IL7R, ENG, CYP2C8, VSTM4, SLC39A14, RIMBP2, SLCO5A1, HNF4A, HDDC3, EBF3, TCHH, SLC45A3, NPR1, GYS2, PLAAT1, LRP1, FOXO3, SALL1, ITGA2, CXCL17, MYCL, ARHGAP20, CNGB1, NR1H3, KITLG, ADAMTS12, FSTL3, B3GALNT1, MAPK11, BAIAP2L1, BPI, CTH, KIF6, SUSD5, TAF13, IL17RD, SPX, SERPINF2, FRK, GRIK1, PLEKHG7, FAT3, PLA2G4C, ZNF768, PHF21B, KCNH3, ZNF471, CCDC170, MECOM, SLC17A4, CDHR3, HRAS, CABP5, RXFP1, HOXD8, GBP6, FER1L6, NOP10, MET, SPINK1, KCNIP1, CAMSAP3, FSHR, ADIRF, SFRP1, KCTD8, GIPR, LRAT, PCDH18, CD163L1, GPR42, RTN4RL2, APLNR, FAM124A, PRCD, PIEZO2, RASGEF1A, ABCC2, MSR1, COL12A1, SLC66A3, RUNX1T1, SLAMF8, SYNPR, NPSR1, CFAP20DC, PPP1R3A, RAG1, ZNF438, HYAL2, GRIK5, VWF, MYOM1, DSG2, ENPEP, GRB10, PMEL, ZNF610, AGT, PI16, VSIG4, FAM178B, NTNG2, TBC1D16, EFEMP2, FUT7, NDRG4, ADAMTSL1, CFAP97D1, VWA3B, TNFSF10, CHL1, STEAP2, RTKN, OXTR, TBC1D2, HS6ST3, BCAR1, TIPE3, SMARCA1, JCHAIN, PON3, RIGI, SSUH2, VASN, BRI3, TMEM37, EFNB2, ARMC12, TLE1, SERPINF1, OLFML2B, CEP112, CRIPTO, FCN1, JAML, FIGN, EMP1, SCN3B, TBX2, PSPH, AAMDC, LOC102724560, REP15, PGS1, LTK, PLPPR1, SCG3, SPOCK1, MPV17L2, CILP2, AMPD2, LAMP3, LINC02798, FRZB, MOGAT2, SAMD9L, NEXN, SHISA6, CATSPERT, SLCO2A1, SAMD5, GREB1L, LBP, DYNLT1, COX5B, CYB5A, PCBD1, PDGFB, SNX32, BRI3BP, MYH15, KIF1C, CLEC14A, SAT1, CRIP2, PARS2, N4BP3, APOL4, LAMA5, EFHD1, TCEAL1, C1R, C12orf57, CAMK1G, CHST9, EPB41L5, ASRGL1, MFSD2B, MEGF11, PRKAR2B, RHBDD3, LHX4, MOCS2, SCML2, RIMS2, RAB20, CGAS, CYP2J2, TNFRSF11B, C1S, ECM2, MEGF6, KLF9, IGFBP7, EDAR, RSPO3, AOX1, PABPC5, HAO1, GUCY2F, ITGBL1, NWD2, SORBS2, ACOT13, CMYA5, ARHGEF10, PAPPA2, ASTN1, RBFOX2, CDC26, PRG4, MFAP3L, TWIST1, DRAM1, ELAPOR1, MAPK4, IL27, NEFL, TTBK1, PLAC9, MIPOL1, DACH2, IGFBP3, ZBP1, HYAL1, SDC3, LRRD1, GADD45G, SCN8A, ZBTB7C, CHN2, MYBPHL, KCNH4, SDHAF3, MIX23, SH3PXD2B, SFTPD, TIMP4, FBXO2, HYDIN, HSPA12A, DGKB, DSC2, CNKSR3, SH3PXD2A, MMP16, RGS7BP, UQCRHL, SLC12A8, TRIM47, TIMP3, GXYLT2, FBXL2, CD46, ZNF843, AR, NOS3, LRRC17, BMPER, SLC2A9, BUD31, DSC1, CTHRC1, ANK2, FLRT2, GIPC2, RAB11FIP4, KIT, MYO1C, PRXL2A, PTN, PIM3, DOC2B, ANKRD33B, GAL, HSF2BP, ST6GALNAC3, BEX1, ERLIN1, NAV3, LOC107986837, MRC1, FAM135B, NOL3, GNG5, GSTA1, SPAAR, KNDC1, LRRC4C, FNDC4, OLFML3, GNPDA1, ANKRD62, GPX8, PKNOX2, F2, RFTN2, NHSL2, CLEC12A, TCF21, HNF4G, MYORG, PCK1, SDK1, KCNK2, MKX, FLT4, HSD17B2, CBR3, AKR1E2, LPA, ABCB11, PGR, PIK3C2G, TRIM2, NTRK3, SYT1, RNF144B, SLC18A2, TFEC, CD59, SLC14A2, TSC22D3, TNNT3, PCDH9, GJC1, STUM, PSD3, OLFML1, NRP1, BICC1, PI15, SERTAD1, DENND2B, HHIP, PCDH11X, MPPED1, LILRA6, SMIM29, TLCD5, F2RL2, P2RY1, COL26A1, ITGA11, UNC13B, BAALC, TWIST2, COL13A1, FABP3, TSPAN12, CFH, PRKD1, DDAH1, MATCAP1, WLS, COL14A1, MEP1B, BEND2, LIN28B, C1orf54, TCF4, NDNF, FRAS1, PRLR, SOD3, LRP2, ADAMDEC1, FCAR, HBG1, DCDC2C, RAB3IL1, SHISA5, ARL4D, CCL18, SLC4A9, ATP2B2, MEOX1, HSD17B6, SLA, MAB21L2, HSPB8, CCL11, B3GNT7, LIPG, PPARGC1A, PCLO, VCAN, FREM2, ADAMTS1, ID3, LRP5, RSPH10B2, ACSM2B, HAMP, CD5, RHBDL3, ABCB4, MYO7B, CPS1, COL6A1, CORO2B, NPR3, FAT4, LINGO1, SLC1A1, PCGF2, UGDH, TAGLN, HS3ST3A1, TEAD3, RPL3L, CFAP221, FOXP4, CYP3A5, TNFRSF17, OTOGL, KCNMB1, CRTAP, CCN4, MMP8, WT1, TPO, SPATA18, EGFLAM, C4BPB, GPX2, SH3D19, ZNF728, HSPB6, OVOL2, ASPH, KCNS3, B3GNT8, ITGB1, TCEAL4, PRSS41, DST, ADAM12, RBP4, BCCIP, GALNT14, CNTN5, OR2T33, DPP10, SEPTIN8, MASP1, GAREM1, RRAS, GNA11, EDNRA, PTGES, NFXL1, NT5C3A, CLBA1, TMTC1, COL4A5, HTR4, PLA2G7, RPS6KL1, EMCN, NOP16, CLMP, PLIN2, EPB41L1, CFHR5, LIMS2, GRIN2B, CYGB, SLC27A2, NELL2, CNOT12, PHLDB2, DCTPP1, FYB2, PYHIN1, VEGFB, SPATA9, CCDC85B, PTPRZ1, MOGAT1, XKR4, HK3, CACNG2, CCL23, AJAP1, LRP6, ZNF385A, CALD1, PIGX, AGXT, EPB41L2, GPR162, ERRFI1, POLR2L, LYRM1, ITGA4, MAJIN, NOCT, RAPGEF5, LAMB4, NCS1, LRRTM3, FRMD5, KCTD16, LMCD1, TPMT, GABRE, LRIG3, CYP1B1, GEM, DLL1, GPRC5A, MARCO, NTN4, MYBPC2, ATRNL1, CCL13, SNRPD1, TXN, HECW1, IL1RAPL1, TUBB1, UGT2A3, RGS2, VWA7, DDX43, MORN4, NHP2, TEX36, ANAPC11, TMEM150C, CYP2C18, DENND2A, KIF26B, LYVE1, CAMSAP2, ALK, COL1A2, LAMA1, HOOK2, BHMT, CXCL3, CD244, MEI4, KIRREL1, GALNT6, SLIT3, RPIA, AKAP5, FBXL16, GPM6B, MAPK10, GPR157, SLC2A2, CA10, GLT8D2, GNGT2, GGT5, UNC5A, FMN1, SURF6, FAM227A, RPF2, C4orf51, GALNT18, SOX17, MRPS18B, PROCR, ELMOD1, NID2, GRAMD1B, CACNG3, FOXRED2, PEX5L, KCNAB1, ZNF704, ANKRD30B, FAM89A, PTGDS, TTC21A, KCNQ1, CITED4, CPPED1, CCDC86, FBLN1, CAMP, CES1, NEURL3, PNMA2, NPM3, ADARB2, C5, DCHS1, CLDN1, SLC17A1, C11orf68, EDA2R, KIF7, NPNT, TREM2, CD5L, NXN, FGF2, DOCK6, MAT1A, ZBED8, ZNF683, GRIK2, IGFBP2, CEP170B, SLC5A1, CYP4F12, AKR1C2, MCAM, ZBTB8A, ABCA6, GPIHBP1, GDPD4, TIE1, ABCD2, FRMD6, TMEM178B, GCLC, GPX3, TBC1D8, PRICKLE2, PARP9, SLC41A2, SVEP1, IL18RAP, TFPI2, BST2, PTPRH, FMO3, SRCIN1, ARHGEF26, BSPRY, MGAM2, C8B, CYSTM1, ARMC3, CDC42EP5, CKAP4, ALPL, EXOC3L1, ESM1, LMNA, SRSF12, CYP2E1, ADAMTS4, ENOX1, MTUS1, FOXP2, SLFN14, TNFRSF18, NTRK2, TTPA, TM4SF4, SMOC1, CFAP91, RAD51AP1, S100A13, STC1, FGF1, SEPTIN14, SPR, ADH1C, PPIL6, NAV2, PALM2AKAP2, NFKB2, CAVIN2, PGCKA1, NDUFB3, PLA2G12B, CHAD, UNC79, KCNT2, PRELP, CYP7A1, CCBE1, ATP8B1, RORA, TMEM150B, GSTA2, UGT2B10, OLIG2, PNPLA3, CETN3, ETV5, NDN, ATP6V0D2, ACP3, ETNPPL, SGCZ, TFPI, HAO2, CXCL13, TNFRSF21, CLIC5, COL5A1, ART3, CDH22, CPLANE2, MALRD1, GSG1L, CTTNBP2NL, TC2N, NFASC, PIR, RHOC, RAPGEF4, CD163, CXCL14, SACK1A, CHST3, CRYAB, CXCL5, PDZK1, SERPINA5, MT1M, CDH5, ANKRD24, ISYNA1, CAPG, SLC26A5, LOC107983987, JPH1, WNT10A, SEMA3E, F13B, UBASH3A, TRMT112, THBS4, DNAAF11, LHFPL6, SOX18, PKHD1, ANKRD1, ANKH, SORCS2, RARRES2, AKAP12, RDH16, G6PC1, C6, ST14, HOXB7, LMNTD1, WNK3, RRS1, UGT2B7, NOG, KRT18, MALL, TEAD2, ROBO4, SYN2, EPAS1, GRIN2A, VAT1L, FNIP2, MDGA2, TMSB4Y, OSMR, ANO7, SAMSN1, OXER1, ORM2, MROH9, NLGN1, FILIP1, C1orf35, CBS, BCL11B, SDC4, ACKR1, TTC28, TPM2, AHNAK2, FPR3, CH25H, STX1B, CNRIP1, UACA, NFKBIE, ROBO1, CD80, UGT2B15, NOL4, PTCHD4, GAS2L3, MMP10, IL6ST, CISH, CRMP1, CD33, TSKU, TMEM63C, COCH, PHLDA1, SYDE1, LSM3, F10, LRFN2, AMZ1, CSF1, ZNF684, NEIL1, SHROOM4, ZNF347, PDE11A, CCL20, TRAT1, RRP9, ISLR, PRM2, NYAP2, ANGPTL4, TRIP10, ASPN, BCAT1, DAPK1, CELSR1, TRIP6, MPDZ, ENPP1, PTPN14, CD82, GDA, ASPA, SLC10A6, CIB1, BOC, CD34, SLC2A14, ADAMTS5, FST, ST8SIA1, CACNA1C, CTNNA3, AKR1D1, AEBP1, NGFR, RASIP1, MMP26, BLK, KCNJ10, NEBL, EHHADH, RAI2, CX3CR1, VSIG10L, PCDH19, ARMCX2, OR56B1, KRT8, CECR2, DHODH, ELMO2, CCSER1, APBB2, TAFA1, CDADC1, TMC2, FKBP7, PPIC, MTTP, LIMK2, NRXN3, AKR1C1, CLEC4G, CNTNAP2, RGS10, ONECUT1, ACSM2A, MS4A4A, ITIH5, NPAS2, TCEAL9, AHSG, F13A1, BCL6, LEAP2, PKD1L3, UGCG, MMRN2, SVOP, SEMA6A, HPR, RANGRF, FUT9, HMGCLL1, APOL1, PITPNM3, APCS, XDH, ANGPT2, SELE, ARSI, STARD13, C17orf58, NR2F6, DRC4, NCAM2, SERPINH1, LSM2, NOX4, ANKFN1, MUC5AC, LTA, HPGD, SGCE, COL17A1, CAV1, CYP2D6, TTYH2, PCDH12, PLXNA1, FLNC, SLC25A34, ADH4, RBMS3, HSPA4L, CCR8, NUP210L, KCNJ3, BHMT2, THSD1, GRXCR1, CARD10, DNAJC22, DOCK1, BCAS1, CCDC198, STOML1, CDH10, GJB2, PAK3, LGR4, SRPX, UNC5C, CYP2S1, ADGRG2, PPP1R3C, MEIS3, CEBPB, UQCC4, ELAVL4, MARK1, SLITRK2, SCAND1, ADAMTS18, COA7, MRPL46, NOTCH4, ITGA9, CNNM3, EBF2, PER1, CAMK4, RBP5, CEACAM1, LZTS3, TGFB3, PCSK9, FILIP1L, SYT7, ABI3BP, ITIH3, KLHL14, DNAJC12
Column: FBA2-6-298-s013.xlsx-FatalControl_Only-Unnamed_0; FBA2-6-298-s013.xlsx-FatalControl_Only-Unnamed_7

Genes (1407): THRB, SRSF12, FAT4, GALNT13, APLNR, FPR2, MMP8, C17orf58, LRRTM3, LRRD1, DMD, TSPAN12, VAMP5, PDE1A, BUD31, TLE1, POLR2L, CYP39A1, F2, FIGN, CCL11, PLXNA1, PDGFRA, INSL3, RSPO3, SYNPR, PLA2G12B, ACSM5, CD163, TEK, ABCD2, MYORG, CIART, CSRNP3, PIR, SLA, ERRFI1, ACOT13, MT-CYB, BMAL2, ACKR1, HSPA4L, HOXA3, FGFR1, PPARGC1A, ITIH3, SMARCA1, HBG1, CNTN1, LRRC4C, RPF2, LAMA5, BCAR1, PTCHD4, SLC12A3, SRPX, EGFLAM, ST14, TTC6, NPY1R, FAT3, LEAP2, CXCL13, FAM177B, CALCRL, NUP210L, PNPLA3, GXYLT2, ECM2, GUCY1A2, ITGA4, BANF1, EPB41L5, CAMK1G, TRAT1, PIGX, PRXL2A, C5orf24, KITLG, ST8SIA1, RMND5A, VASN, MT-ND4, CPLANE2, ROBO1, KCNH4, HTRA4, FFAR2, CNTN5, SHISA5, C5, COL17A1, CCN2, NETO1, CXCL3, CLDN14, SERPINB1, TRIM47, GCLC, TPD52L1, TEX36, COL14A1, CCDC80, MROH9, NLGN1, FGF2, NR5A2, SLC26A11, IGFBP3, ADAMTS5, CAPG, HPR, LHX4, SUSD5, GLYAT, PCBD1, TCF21, TGFBR3, PTPRR, OXER1, TIMP3, KCNIP1, SERPINH1, CAMP, CX3CR1, PRICKLE2, PTN, TMEM132C, DENND2B, GRIN2B, PLSCR4, CFH, PLA2R1, PIM3, CASP5, MAB21L2, SCML2, FGF1, LTK, DRAM1, BHLHE22, MT-CO3, HOXA7, FOXRED2, ANGPTL2, NID2, TTC21A, EDNRA, SDK1, ANGPTL4, CLEC14A, ADAMTSL1, NELL2, PKP1, SMAD9, COL12A1, CPM, CD5, IL6, ITPKC, MED18, TMEM150C, CORO2B, AKAP5, PLIN4, TNFRSF13C, TANC1, CYP2J2, COL6A2, ALPL, ADAMDEC1, CRIPTO, LRP1, TAF13, RAPGEF4, KCNJ10, ART4, PRKD1, AKAP12, AAMDC, RASD1, TBC1D8, SAMSN1, FSTL3, ZNF704, UNC45B, COL5A1, SDC4, ITIH5, AMOTL1, GALNT18, HAMP, KIRREL3, PCSK5, PROB1, BEX1, LRP6, ASPA, PDGFB, TPO, ZNF728, LAMA1, CEACAM1, RIMS1, LYVE1, MID1, NR1H3, UNC5A, ERLIN1, MT-ND5, CITED4, GIPC2, NEBL, SPATA16, SLC27A2, MYCT1, FAM124A, COXFA4L3, LIF, CNGB1, TPMT, CHAD, CFAP97D1, MEOX1, UBASH3A, MEP1A, ID3, MPV17L2, MARK1, ANKRD24, LRP2, ADAMTS3, BSPRY, ZFHX4, MMP14, CCDC198, LSM3, C1orf35, SLC22A3, IL27, DOC2B, NCS1, ATP6V0D2, SRPX2, TCEAL4, COL16A1, TM4SF4, FKBP7, CD1E, ITGA9, EBF2, ANKH, TMPRSS15, ESYT1, MGLL, BCAT1, OSMR, ANKS4B, GDPD5, ADGRG5, HDDC3, GRAMD1B, CDH10, HK3, FUT7, GADD45G, CACNA1E, GNAZ, AR, RBPMS, PKNOX2, GADD45GIP1, NOP10, CDH4, TAFA1, ELAPOR1, PRELP, HNF4G, OTOA, PCDH17, GPR162, STC1, ADAMTS1, TRMT112, UQCC4, COL4A5, SGK2, GADD45A, GREB1L, ARRB1, SLC19A3, AGXT2, MPO, NEFL, WNK3, SOX17, CYP4F12, ETV5, NYAP2, NHS, PLCE1, DDR2, MORN4, SLC1A1, FGFR3, TIE1, PHLDB1, ANKRD62, SPATA18, EYA1, ARMC3, GPIHBP1, TEAD3, MYCL, KLHL14, SLC2A14, VAT1L, HCN1, PPIC, RAB3IL1, TMEM63C, SLC41A2, MT-CO2, RHOC, PLAAT1, MCAM, BOC, NFKB2, MAJIN, UPP1, JAM3, HRAS, CCDC85B, ABI3BP, SNRPD1, GPR20, VEGFB, CD33, RPL3L, ATP2B1, LIPG, CHMP5, SPP2, C1R, ZNF843, XDH, HOXD8, ROMO1, ACP3, IL6ST, BHLHE40, RTKN, DNAH3, NCAM2, SH3BGRL2, HTR4, BMP8A, HES4, CFI, IL4I1, STOX2, SLITRK2, BAIAP2L1, NPR3, PSD3, WFDC1, PXDC1, ALPK3, DCDC2C, MATCAP1, ANKRD33B, ITGB1, DOCK4, P2RY1, GLIS1, NCOR2, NOX4, RNASE1, KALRN, ISG20, CD163L1, MBL2, SLC17A1, SLFN14, PSPH, APOL1, PPP1R14B, CD46, MYBPC2, COL8A1, PHF21B, CYGB, HS6ST3, XKR4, SDHAF3, FAM89A, NTNG2, KCNT2, NOTCH4, F13B, KCNJ3, MTHFD1L, COA7, MYO1C, SERPINA5, UGT2B7, NAV3, ENPP1, CACNA1C, RAG1, CTTNBP2NL, INAFM1, C1orf54, SVOP, DYNLL1, DSC2, LGR4, RBMS3, DNAJC5B, PTPRZ1, CTH, CXCL17, CRYAB, SHROOM4, CDADC1, UGCG, C5orf47, TREM2, CYSTM1, DNAJC12, KCNAB1, ZNF415, G6PC1, DDAH1, ACKR3, ELN, AKR1E2, ANKS1B, SLC66A3, LTA, PRM2, GUCY2F, MASP1, SOX7, HOXB7, AKAP19, F11, ARL4D, COL27A1, ASPN, RDH16, DPEP2, TTYH2, C1orf226, SYN2, BICC1, EDA2R, LYNX1, PEX5L, SLCO2A1, TNFSF10, GABRA6, SLC4A9, MEP1B, PAK3, EFNA1, PODXL, STX1B, LIMK2, SYT1, KCNK2, EBI3, UQCRHL, NOCT, SGMS2, VSIG10L, PAPPA2, IER5, RNF180, DYNLT1, ADH1C, ADARB2, TNNT3, HYDIN, CIB2, TFPI2, SLC22A10, ADAMTS18, ANK2, AZGP1, SORBS2, BCAS1, GSTA1, TMEM37, GABBR2, GBP6, RILPL2, LAMB4, CAVIN2, KCTD16, SGCZ, FGF7, FBLN1, ART3, NPNT, CCDC175, FILIP1, GLT8D2, CD80, SCN3B, RNASEH2C, PLA2G4C, NXN, NGFR, PLEKHG7, ORM1, TMC2, UQCR10, ZNF471, ARSI, SYDE1, SPOCK1, SLC3A2, NIPAL1, B3GALNT1, BCCIP, PEG10, CAV1, SLC22A25, EPB41L2, CSMD2, ENPEP, CPPED1, UGDH, CH25H, NEIL1, PON3, TIMD4, ID4, ANKRD30A, CMYA5, FRMD3, CDC26, PARS2, ID1, UGT2B15, MARCO, TMEM178B, CNTNAP2, ISYNA1, VSTM4, MPDZ, KIRREL1, MAGI2, LMNTD1, COLEC11, LGALS9, ADRA2A, ARHGEF26, MOGAT2, TGM2, CFAP20DC, LARP6, MAPK12, NRP1, DNAAF11, FRMD6, MECOM, KRT8, SMAD6, MYH14, ZNF684, DHODH, KCNS3, C6, PBX4, GATA1, PCGF2, LRRTM4, FCN1, SLC14A2, VWF, NR1I2, RRP9, ADH1A, DENND2A, NTRK3, HSPG2, CNKSR3, IGFBP2, PLK3, EPAS1, BAALC, FMOD, CD22, ZNF438, RIMS2, PLG, BPI, SEMA3E, NDUFAF4, FEZ1, STEAP1, MT-CO1, CYB5A, PTMS, VCL, SLC2A2, CCL18, OR56B1, IGFBP4, NRXN3, ARMCX2, PTGR1, OSGIN1, MALRD1, ALDH7A1, LRAT, CDH5, PGS1, TC2N, TIPE3, ITIH1, PCDH18, ETNPPL, MFAP3L, DST, DCHS1, CPLX4, MDGA2, CACNG3, SIGLEC12, MRC1, SHISA6, FLRT2, HMGCLL1, WT1, PRG4, ARMC12, BHMT, PCDH11X, CABP5, EFHD1, ACSM2B, FMNL2, ZNF732, PTGDS, FABP3, PLA2G7, PCK1, KLHL23, GGTLC2, HYAL1, KIF6, ATRNL1, NDN, TWIST2, LIN28B, CHN2, GSDMC, ACSM2A, LYRM1, NPR1, NWD2, MMACHC, TRIP6, CD19, MEI4, TSC22D3, ADAM12, KNDC1, HECW1, SEPTIN10, ANO1, NEURL3, HPGD, FRMD5, TXN, C8B, MSX1, ADIRF, ZBTB7C, ZNF385A, COL26A1, GNPDA1, ANGPT2, GSG1L, ELAVL4, FAM227A, MTTP, MIX23, ITGBL1, BMP2, RXFP1, ADGRG2, RAI2, RALYL, GRIN2A, HSPA12A, GPR157, ADGRD1, EMCN, CTNNA3, RHBDD3, PPIL6, KRT18, DNAAF1, ARHGAP10, SYT7, VTN, PABPC5, CSKMT, PRCD, OVOL2, IGSF1, CHST3, FHL2, CNOT12, C1S, FRK, FYB2, TCEAL9, CADM3, SPRY2, RBM11, GPS2, KCNMB1, B3GNT8, TARBP2, EMILIN1, PLIN2, CFAP221, CDH12, HSPB8, GIPR, RASSF8, MT-ND1, SURF6, GRIK1, FOXP2, NEXN, ENKUR, LAIR2, STUM, PKD1L3, SVEP1, ROBO4, CXCL5, IFIT2, CDKN2B, CDH23, VWA3B, STEAP2, N4BP3, IL17RD, MTUS1, GNAI1, CDHR3, CEP170B, SLC25A34, WLS, RAB20, CCL23, RPS6KL1, ISLR, SEMA6A, SPINK1, BOLA2B, GPC1, CD5L, PROCR, MET, IL1RAPL1, ARHGEF10, FRAS1, GAL, UACA, KIF7, PER1, ASRGL1, GDA, HPX, APCS, APBB2, MUC3A, MEGF11, CEP112, F13A1, OLFML1, PTGES, PRSS41, ERBB4, RFTN2, HSPB6, NHSL2, KRT72, TMSB4Y, FER1L6, PAWR, CXCL14, CFHR5, GCNT4, NPAS2, AKR1C2, LRRC17, TSKU, GABRE, CGAS, PGLYRP2, GRB10, MALL, SLC26A5, ANKRD30B, PLIN5, ANGPTL1, RYR2, S100A13, SLC18A2, PARP9, IL7R, LHFPL6, EMP2, SLC12A8, KCTD8, HAO2, GNA11, CCR2, DLL1, LOC107983987, EFEMP2, RSPH9, NPSR1, NTRK2, EPB41L1, PECAM1, SH3PXD2B, AKR1C1, KCNH3, CCDC86, IL18RAP, SCN8A, ARHGAP28, MRPS18B, ADAMTS4, FBXL2, SAT1, HMGB3, PGCKA1, CPS1, CALD1, WIPF3, DAPK2, SCAND1, CCN4, RBP4, ELMO2, SPR, ADH6, ABCC2, MEIS3, TAFA4, IGFBP7, DNAJC22, CCL20, AJAP1, RANGRF, TEAD2, FOXO3, RAB11FIP4, SORCS2, ITGA2, KIT, CYP2S1, GAREM1, STARD13, TBX2, PLAC9, MAPK11, EDNRB, LGSN, CNRIP1, PCDH12, SLC30A10, AHNAK2, AGXT, SLC10A6, FNIP2, NAV2, GAS2L3, CATSPERT, GNG5, UGT2B10, EDAR, FRZB, CHL1, CSTB, DPP10, ATP2B2, ZNF768, ST6GALNAC3, BLK, STAC3, LRFN2, PPP1R3A, DOCK6, C4orf51, TCF4, TWIST1, CETN3, RAPGEF5, KAT2B, AGBL4, B3GNT7, FAM178B, RORA, RRAS, RIMBP2, LMNA, PNMA2, CA10, UNC13B, TPM2, TNFRSF9, MYT1L, COL13A1, HYAL2, WNT10A, MUC5AC, LILRA6, GPX2, MMRN2, ASTN1, NOG, VSIG4, NR2F6, TMEM204, CYP2C8, SERPINC1, ZNF536, CCL13, DCTPP1, CACNG2, TBC1D2, CLBA1, CD1C, ARMCX1, REP15, MFSD2B, PPBP, GEM, SERPIND1, SSUH2, LRIG3, FNDC4, PHLDA1, ABCA6, CDC42EP5, CRIP2, RBP5, HS3ST3A1, RADIL, CYP2E1, SPHK1, PLAC8, CKAP4, NFIB, PKHD1, CBR3, FAM174B, POR, TRIM2, CD82, LZTS3, CAMK4, TRIM22, DRC4, SEPTIN14, LBP, GPC5, CD59, NFASC, BEND2, RSPO1, COL6A3, UNC79, DLGAP3, LSM2, ADAMTS12, SLC5A1, SMOC1, BMPER, MEGF6, GPX3, CCR8, CARD9, RPIA, SLC16A4, ONECUT1, MYBPHL, SCN7A, MT-ATP6, SLIT3, C4BPB, CCSER1, AOX1, MOCS1, PALLD, RARRES2, TNFRSF18, PHYH, SPATA9, CD34, SERPINF1, ZBED8, TCHH, SFTPD, TOX3, PCLO, UNC5C, MYOM1, CLEC4G, OLFML3, RHBDL3, CFAP210, PCDH19, SNAP91, ESM1, NKAIN2, RAPGEF3, SPAAR, TLCD2, JAM2, ZNF610, ABCB11, HNF4A, PITPNM3, SLC16A9, TAMALIN, RTN4RL2, PCSK9, CYP1B1, AGTR1, MT1E, EXOC3L1, KIF26B, EFR3B, KCNQ1, TRABD2B, DRAP1, MT1M, LMCD1, RGS2, JCHAIN, MAP2K6, ZBTB8A, PI15, TGFB3, CSPG4, CIB1, F2RL2, FST, OXTR, MMP16, TNFRSF11B, CYP2D6, SLC2A9, CSF1, GRIK5, SOD3, RGS10, CAMSAP3, NT5C3A, DAPK1, SPX, SLCO5A1, LIMS2, GSTA2, GPRC5A, BAAT, VWA7, NOP16, EFNB2, ONECUT2, FPR3, GOLGA7B, ABCB4, CFAP91, LAMP3, GALNT14, AMZ1, GTF2IRD1, SELE, DOCK1, SERTAD1, MAPK4, ZNF347, SACK1A, HOOK2, TAGLN, THSD1, AURKAIP1, BRI3BP, COL1A2, COL6A1, HSD17B2, RSPH10B2, SLAMF8, ZNF98, CXCL6, ALK, TTC28, ZNF676, FBXO2, EPHA2, ZBP1, ANO7, HNF1A, RPP25, RGS7BP, DMGDH, MT-ND2, PALM2AKAP2, FILIP1L, VAT1, SERPINF2, TUBB1, NRP2, GDPD4, AMPD2, FBXL16, IRF2BPL, HSPB1, PPP1R3C, SLC45A3, TBX15, GJB2, AURKC, ENG, ASPH, EMP1, MMP10, APOO, SELENOM, CDH22, SRCIN1, PI16, ORM2, SNX32, PHLDB2, GRXCR1, SAMD4A, SCG3, PLPPR1, UGT2A3, CYP2C18, PYHIN1, ZNF703, SALL1, ROR1, ARHGAP20, TFEC, JPH1, PIEZO2, MS4A4A, FAM180A, NDNF, CLEC12A, OLFML2B, RASGEF1A, VCAN, MAP2K3, KLF9, SLC17A4, MGAM2, GRIK2, EHHADH, CRMP1, CXADR, TLCD5, CFAP299, DSG2, RBFOX2, KLB, SH3D19, ACTA2, C11orf68, CATSPERB, COL5A2, ZNF462, SAPCD2, FMN1, PIK3C2G, CCDC170, MMP2, AEBP1, PDZK1, CTHRC1, PLGLB2, KIF26A, CNTN3, FLT4, LINGO1, GABRB1, SH3PXD2A, SHISA8, CHST9, ANAPC11, NTN4, TBC1D16, MTARC2, CARD10, CISD3, NOL4, AGT, HSD17B6, KLHL1, PMEL, HLA-DRB5, AADAC, CBS, MKX, TNFRSF21, TEX14, CD244, CRTAP, C12orf57, CLMP, MPPED1, CNBD1, PDE11A, OLIG2, CELSR1, FCAR, ATP8B1, GATM, LPA, CISH, SDC3, SOX18, RRS1, FUT9, ISOC2, CD276, TXNDC8, MIPOL1, SLC39A14, SHC2, TFPI, BRI3, CCBE1, HS6ST2, RUNX1T1, GABRB2, PTPRH, TMTC1, SPINT1, ANKFN1, CILP2, TTPA, NPM3, PFDN6, RAD51AP1, MT1G, CEBPB, MRPL46, CDH19, PGR, PRTG, PCDH9, STOML1, NDUFB3, BCHE, POF1B, SAMD9L, ZNF683, NOS3, HAO1, PLAT, MAP1B, RGL1, OR2T33, IMPG1, RBMS2, PTPN14, ACSL6, GPRC5B, BHMT2, DACH2, CFAP43, ELMOD1, SMIM10, MAOA, BCL6, PHLDA2, FLNC, AHSG, HSF2BP, NFXL1, GJC1, GNGT2, AKR1D1, SORBS1, THBS4, RIGI, CNNM3, PLEKHG3, BST2, ASPRV1, HHIP, MSR1, CLEC4C, SGCE, PRKAR2B, TIMP4, TTBK1, PRLR, CYP3A5, DSC1, F8, PARVA, NOXA1, TF, MKNK1, RBP7, GYS2, TNFRSF17, KIF1C, MYO7B, COX5B, ADH4, MAPK10, NOL3, TMEM150B, DCXR, ANKRD1, MMP26, CLIC5, NFKBIE, SAMD5, GGT5, IDH1, ENOX1, PI3, SYT9, DNAH11, MAP2, PRKAA2, IGFBP1, FSHR, UBE2L6, NEURL1B, LRP5, BCL11B, FGF10, XRCC3, UAP1L1, FOXP4, ARL5B, MOGAT1, NDRG4, DUSP8, SERPINA7, COCH, DDX43, CLDN1, DDX60L, FMO3, GLYATL1, GPM6B, TTC23, WNT16, CAMSAP2, OTOGL, TP53I3, TRIP10, F10, MOCS2, FAM135B, KLHL2, DNPH1, CRYM, CES1, GALNT6, EBF3, GPX8, PRKCE, CYP7A1, ALDH1L1, SMIM29, MYH15, TCEAL1, NHP2, GPR42, RNF144B, APOL4, PSTPIP2, SEPTIN8, JAML, CECR2, ADGRB3, ITGA11, SFRP1, RASIP1, CNTNAP4, FREM2, DGKB, MAT1A
Column: FBA2-6-298-s013.xlsx-FatalControl_Only-Unnamed_8; FBA2-6-298-s013.xlsx-FatalControl_Only-A2M-AS1

Paper: PMC11467745 (part 1 of 2)
